Paper: PMC6053518
Gene lists read by software from the paper's tables and supplementary files (Rummagene). Names were converted to human gene symbols, whatever the organism studied; row order is not kept.

Column: fped-06-00193.nxml--Gene_name
Caption: transfection of primary human podocytes with a temperature-sensitive SV40 large T-cell antigen (35) (Table **1**)  Expression profiles of podocyte-specific marker proteins known as determinants of cell specificity as suggested by Shankland et al. (26)MYH2; MYHSA2POD+LSYNPOACTN4ITGA3ITGB1HEL-S-28; ILKCD2APNPHS1NCK1NCK2NPHS2TRPC6AGTR2CD80CDH3TCF21 (POD1)TGFB1/2VEGFAWT1
Genes (15): NPHS2, ACTN4, CD80, ITGB1, TRPC6, VEGFA, NCK2, NPHS1, WT1, SYNPO, AGTR2, CDH3, ITGA3, CD2AP, NCK1
